Source: Rummagene, which extracts columns of genes from supplementary tables. Genes are given as human symbols even where the study used another organism, and not in the table's order.

Genes (23): CDH12, CTNNB1, NECTIN3, CDH2, CDH3, CTNND1, CDH24, CDH4, NECTIN4, CTNNA1, CDH6, JUP, CDH5, CDH18, CDH9, CDH7, NECTIN1, CDH11, CDH8, CDH13, CDH10, NECTIN2, CDH1
Column: pone.0234549.s003.doc-0-Pathway_Gene
Caption: using Knowledge-based mining system for Genome-wide Genetic studies (KGG, Version 2.5, P = 0.0001) (**S1 Table**)  The association analyses between adherens junction interaction pathways and methadone dose (mg/day).(DOC)  Click here for additional data file

Paper: PMC7302666
